Paper: PMC7250451
Source: Rummagene, which extracts columns of genes from supplementary tables. Genes are given as human symbols even where the study used another organism, and not in the table's order.

Column: pone.0233639.s002.xlsx-S2-Unnamed_6
Caption: robust changes in the urinary proteome, we focused on a subset of 576 proteins (**S2 Table**)  List of the 576 urinary proteins found in every urine sample from the discovery cohort.(XLSX)  Click here for additional data file
Genes (540): LSAMP, INAFM2, PSAP, TPM4, KLK1, FLRT3, NRCAM, SHMT1, SPARCL1, DPT, PGLYRP2, EIF6, C8G, COL18A1, DNER, IGFBP3, SLC12A1, IGFALS, F12, P4HB, CSF1R, ITIH4, LAMP1, NCR3LG1, MGAM, C3, REG1A, LRG1, LAMP2, TKFC, COL28A1, CFB, CDH16, NUCB1, SORL1, C9, CD300E, CCN5, LDHA, GALNT18, HYAL1, NECTIN3, DSG2, CADM1, VTN, CPVL, ADGRG1, CDH19, NPC2, PRDX6, EPHB2, PCSK1N, HSPB1, LDLR, ACP3, PPT1, ITIH1, SCUBE2, CTSL, GM2A, SERPINA1, PTPRG, C4B, RNH1, KRT2, CPQ, PRDX1, GLB1, ALDH1A1, ANPEP, CST3, ENO1, NPEPPS, B4GALT1, SERPING1, CTBS, MASP2, NAGA, COL1A1, XPNPEP2, AMY2A, FCGBP, PFN1, CTSH, PIK3IP1, MAN1A1, SEZ6L2, COL2A1, MELTF, PTPRJ, CDH6, MAN2B1, CMBL, THBS1, COL12A1, C6orf120, ICAM1, UMOD, LCN1, NRP1, DNASE2, PLAU, LAMC1, SELENBP1, CALR, APOA1, CD276, PTGDS, BHMT, GBA1, PPT2, SULF2, CD300LG, GP6, CUBN, PEBP1, AZGP1, SECTM1, LYVE1, PCDH1, CD59, ZG16B, CD14, ENG, PVR, EPHA7, PCOLCE, HAVCR2, FBLN7, MXRA8, RNASET2, MADCAM1, GPC4, ENPEP, RNF13, CILP2, PROCR, GALNS, LRP2, PLXDC1, OLR1, SIRPA, PCDH12, GGT6, SPP1, FBN1, AFM, SERPINA6, AMY1A, CANT1, MME, ORM2, CD55, SLURP1, KRT9, NUTF2, PAPPA2, IL6ST, IL1RAP, KRT6A, CTSA, OLFM4, SUSD2, LPA, FBLN2, ADGRL1, MMRN2, SCPEP1, TTR, SERPINC1, PARK7, NPR3, HSP90AA1, LTF, CP, PTPRS, C1R, SERPINA7, SERPINF2, LRRN4, AMBP, FGA, CEL, SERPINA4, LGALS3BP, SGSH, ABI3BP, TPI1, FLRT2, PRDX2, ROBO4, TMEM132A, EPHB3, CLEC3B, CD248, JCHAIN, SERPINA5, TNFRSF14, HPX, LILRA5, FOLR1, QPRT, GALM, YWHAZ, ACE, CLEC14A, MUC5B, EFEMP1, OMD, COL15A1, CDH15, VWF, CFL1, AOC1, PLD3, PRKCSH, FUCA1, RELT, ALDH9A1, ASAH1, HEXB, NAPSA, CPN2, CALM1, KNG1, APOH, DCHS1, PLXDC2, GPC1, COL6A3, MCAM, AKR1B1, ALB, CRB2, TPP1, FGFR1, PIP, CNTN1, GGH, ATP6AP1, SIAE, CDH13, GDI2, KAZALD1, SEMA5A, GAS1, B2M, ISLR, FAM3B, COL3A1, RTN4RL2, IL10RB, SERPINF1, ATRN, DAG1, IL18BP, ICOSLG, TINAGL1, HRG, LTBP2, TFF2, EPHA1, TNXB, CHL1, ACAN, LRRC15, CTSZ, COL4A2, CADM4, THBD, FBLN1, ABHD14B, FUCA2, PROM2, IGFBP7, GOLM1, ANTXR1, QSOX1, PROM1, LCN2, DNASE1, ATP6V1A, APP, SLC3A2, FBLN5, LRP1, PI16, PKM, PGLS, TUBA1B, LCAT, TNC, SOD3, CD84, A1BG, THY1, F2, COL1A2, HSPA8, FZD4, ACTN4, IST1, CDH11, C6, GAA, CTSS, APOE, SDC1, HEXA, SDF4, GNB1, PGK1, GSN, MSLN, PDGFRB, OSCAR, IGF2R, COL5A3, HMCN1, NID1, LUM, CFH, B4GAT1, NCAM1, LMAN2, LTBP1, CTSB, BGN, HPN, DDAH2, CDHR5, MUC1, PTGR1, GSTP1, KIRREL1, CD320, IGFBP2, FAM151A, MANBA, DKK3, EGF, AHSG, VASN, FZD8, CLN5, CNDP2, CSF1, BMPR2, APOM, ORM1, ICAM2, HSPG2, ARSB, GNS, RNASE1, BSG, DSC2, DPP7, LAIR1, NECTIN1, OAF, AGT, FLNB, L1CAM, CST6, GCHFR, COL14A1, RNASE2, ALDOB, GGACT, FGG, YWHAE, DSG1, ARSA, IGSF8, SELL, CILP, PRSS8, RETN, GAPDH, CPE, GLA, ADGRF5, CBR1, SDK1, PLA2G15, HEG1, GAS6, CD7, TNFRSF1B, MEGF8, PDCD1LG2, A2M, BCAM, ACY1, TRHDE, OPCML, SPINK5, CD300A, FREM2, MAN2A1, CNTFR, SORT1, DPEP1, CFI, MAN2B2, C1RL, PRNP, CD58, GPC3, SLITRK1, NECTIN4, DDR1, LAMB2, PRG2, PTK7, CPM, NEGR1, PLG, FAT4, PPIA, KRT1, VCAM1, PROZ, APOA4, BAMBI, NTM, CPZ, CACNA2D1, TIMP2, SDCBP, COL6A1, KRT10, COMP, MINPP1, FSTL1, QPCT, EFNB1, COLEC12, HP, CDH1, AGRN, SERPINA3, CD27, GRN, APOD, COL5A2, CD44, LTBP4, WFDC2, MYLK, FLNA, VPS4B, PIGR, PLAUR, FGB, PGLYRP1, GDF15, CTSC, RTN4R, SIRPB1, SOD1, CTSD, C7, HSPA5, GC, NHERF1, ASGR2, PTPRK, MST1, PCDHGC3, BKGD, CDHR2, GLG1, TYRO3, AKR1C3, CA2, IL1R2, FCGR3A, TF, ESAM, DLK2, CLU, TXN, GOT1, GPX3, ACE2, AXL, EPHB4, HGFAC, SPINT1, COL6A2, PPIB, EZR, PRCP, ROR1, CA12, NECTIN2, BTD, ENDOD1, DPP4, MATN4, HBB, ASS1, ITFG1, CRIM1, FGFBP2, ANGPTL2, RNF149, ACP2, AKR1A1, ALDOA, AMY2B, ACVR1B, FBP1, TWSG1, CSPG4, GPD1, MRC2, SHISA5, LDHB, RBP4, PGAM1, LAMA5, ENPP2, FN1, PDCD6IP, APLP2, CDH2, NAGLU, NEO1, NGFR, C5, ATP1B1, VMO1, EFEMP2, GUCA2A, ACO1, FAM3C, MSN

Column: pone.0233639.s001.xlsx-S1-Unnamed_6
Caption: and without type 1 diabetes (Fig 2A). A total of 2313 proteins was quantified (**S1 Table**)  List of the 2313 quantified urinary proteins from the discovery cohort.(XLSX)  Click here for additional data file
Genes (2110): APPL2, LEAP2, C8A, SPINK1, NECTIN1, CAST, AMY1A, CDH13, F13B, TSLIG1, PBLD, ENO1, MMP2, APOC3, FASN, GUCA2A, HAGH, VWF, SPINK5, CLIC1, KLK1, PTPRN, TLN1, CD58, PEAR1, TPD52, ARSG, NPDC1, F2, GCA, BPGM, TNC, VPS4A, FLG2, CDHR1, PLS3, CHMP4B, TCP1, CHL1, PCOLCE, NPHS2, VASN, FZD3, RHOC, GAPDH, FAM151A, CLEC4G, LAD1, C3, ANXA10, NEU1, ACE, ENG, FGF9, C4BPA, PRSS35, RPLP0, IGF2, CLTRN, IGLL1, KRT4, UCHL1, DMBT1, PLBD1, CD5L, CLIC4, MSMB, IHH, XPNPEP2, IDE, CCT3, ARPC1A, APRT, GLO1, CNDP1, ICAM1, MAT2B, ARPC2, LY86, SEMA6C, ANXA1, MUCL1, ARHGDIA, CUBN, GNPDA1, COL6A2, SPRR2F, CCN5, IPO4, CDH8, VCAM1, SOD3, COL6A1, IL1RAPL1, GDI1, CHMP1B, B2M, TALDO1, EPS8L1, PSCA, XYLT1, PHPT1, CAMK2D, FLRT1, GLOD4, AK2, UGP2, CFD, RNF150, PFKL, FREM2, HSD17B4, LAMP1, BLVRA, NUCLEOLIN, MSLN, HSPB1, EXTL2, TRHDE, EPHB2, GNA11, SEMA3C, KLK6, LILRB4, MTAP, HNRNPA3, HADH, PKHD1, SORL1, EFNB1, TGM4, ST6GAL1, PEPD, GOLM2, GP6, CD84, ABCB1, PCSK1N, RNASE4, RETN, KLK14, PROZ, FAM3C, SHISA5, FCER2, RHOG, GNAI1, ROR1, CLTC, ANG, TAGLN2, MDH1, LAMC1, MYH2, ALDH6A1, SLC5A2, CPD, LRRC15, CANX, LILRB5, ACY3, LMAN2, CEACAM4, NAGPA, BTLA, TM7SF3, NAAA, EEF2, GNPTG, HYAL1, TMPRSS2, AHSG, FLNA, CAMP, DSP, IL1RAP, CETP, SLC39A14, JAG1, AGT, LYPD6B, EEF1D, ASPDH, GSTP1, ALAD, RPS25, IL4R, FH, FN1, BTNL3, KIAA1549, NUCB2, B4GALT1, HSPA4, QPRT, CNTN1, HDHD2, SHBG, PSMB4, HAMP, ACTR3, PCDHGC3, TTN, NID2, PIK3IP1, VIL1, GNAQ, GRB2, LDHB, CRYZL1, SCPEP1, RAB7A, CZIB, EFNA5, COL2A1, IL3RA, PTMA, PPP1R14B, ADGRG6, NAP1L4, HPX, STAB2, CLSTN3, EPHB3, SRI, NIBAN2, NCSTN, ADGRL1, PGF, A1BG, IGSF8, VGF, FETUB, ATP6V1B2, LPL, CNFN, CALR, HMCN2, HBM, MANBA, YWHAH, EPHB4, PRDX1, SLC3A1, GPC1, USP14, GPX1, MAN2B1, INHBC, CST3, CRABP2, COL3A1, ARG1, LYZ, HNRNPK, TNN, SFRP4, F12, SLITRK4, CHD7, YBX1, ANTXR1, COL28A1, DAG1, FBLN2, CD93, DDB1, ACAN, DOP1B, PNP, AMY2A, JCHAIN, EFNA4, CEACAM7, TMEM132A, OXT, MXRA7, DNASE1, LTF, MMP3, HMCN1, IGFL1, NCOR2, RNASE2, IL6ST, CXADR, ARSA, PDIA3, LIPA, MUC20, NUDT1, PSME2, FXN, ACO1, NECTIN4, SERPINB13, C11orf52, KRT23, RECK, AGA, CORO1A, TOM1L2, PTPRZ1, CREB3L2, GPC4, NEGR1, TOR1AIP2, CELA3B, CDSN, VPS4B, EFEMP1, TFPI, SEPTIN9, CRELD1, PCDHB5, LMBRD1, CAPG, AHNAK, PDIA4, LRP12, FKBP4, SDK1, PAMR1, ENOSF1, LYNX1, KIRREL2, PALS1, SH3BGRL3, C6orf120, AHCY, ERP44, KPNB1, BCHE, FGB, MRPS12, RAMP3, GGT6, CLEC3B, NOTCH2, CD14, MYOC, ENPP7, CTSG, TUBB, SLAMF8, PTPN13, MITD1, LRRC19, OSMR, NID1, CLEC14A, ALB, C4A, ANGPTL1, CLN5, CRCT1, CR1, AKAP12, RAB5C, SLC3A2, CAB39, TMED3, CNDP2, ARL3, TGFA, HSPA5, SLC22A2, CTSD, CPB2, EGF, SLITRK6, BLMH, ORM2, FZD4, CAPNS2, PTPRJ, CD44, HMGB1, ATP6AP2, BPIFB2, LTA4H, ULBP3, PGLYRP2, ACLY, SULT1C2, NPR1, SNED1, CD6, CD276, ENPP5, STIP1, SERPINI1, C1QB, ATP6V0A4, SLC44A4, LRRN4, HBB, TSG101, KIT, SELENOP, COL1A2, ARL8B, ACP5, PDGFB, FGG, S100A9, PCK1, PENK, CTSO, SEMG2, RNASET2, PRCP, REG1B, NCAM2, SLC1A1, IL17RA, COL4A1, PODXL, FOLR2, EPHA10, SPOCK2, BPIFB1, CORO1B, CX3CL1, LCN2, MAG, PRRT3, TACSTD2, GLDN, MMP7, SERPINB6, TGFBR1, GALNS, ABHD14B, POMC, APOH, PCDHA3, DSC3, SMIM22, SLC6A19, GPT, ZNF185, FBLN1, EMC10, SMIM24, ATAD2, SLC5A12, CALM1, ALDH8A1, JSRP1, SERPINA4, GAMT, EMCN, IFI30, ALDOB, PPT2, TYRO3, CPNE3, GPA33, CFL2, CRISP3, CILP, SPRR1A, COL12A1, FOLR3, CTHRC1, ATOX1, SEMA7A, DCXR, CANT1, FBXO2, APOL1, LFNG, PITHD1, RAP1A, RAP1B, ASL, RARRES1, FLOT1, IARS1, F5, SPOCK3, RNASE6, PCDHA4, PACSIN3, FCN2, MMRN1, SERPINB12, C2, SCN2B, HINT1, HSP90AA1, MUC6, PDGFRB, EEF1G, MIA3, MELTF, FCGRT, SCGB1A1, IGFALS, DBNL, FMOD, GANAB, PTER, LRP6, ERV3-1, NPC1, MRC2, BGN, VPS28, PLXDC1, LYPD3, LRP10, SLC4A1, MAN1C1, PCDH9, DPEP1, COL16A1, STAB1, AMBP, MXRA5, EVPL, TOLLIP, GMPR2, YIPF3, PRSS8, ANXA7, CPN2, MCAM, ANXA11, MST1, GUCA2B, TKT, PGM2, S100A10, MINPP1, CD27, SHMT1, APOM, RBP4, C8G, CCT2, PLD3, BASP1, SPP2, S100A7, LASP1, PTTG1IP, RDX, AEBP1, CD74, HAAO, HBD, AFDN, TCN1, ITM2B, SIRPB1, BZW1, IVL, CD109, P4HB, C5, PROM1, COL9A3, FGL1, ESD, MGAM, MSMP, KRT2, SLPI, LRRN1, PSMA5, RBKS, MPST, NECTIN2, FREM1, CD47, CLSTN1, IGFBP5, ORM1, UCHL3, SLC22A8, BIN1, SEZ6L, TFR2, VWA1, GSTT1, GALK1, PPIC, LCP1, H1-4, GALNT7, LAP3, GALC, CD2AP, MBTPS1, ART4, GOT2, GOLIM4, PRAP1, VEGFC, CALB1, KRT5, ACTN2, SNX18, PLS1, ANGPTL3, MOG, THPO, SPR, KRT10, CKB, SERPIND1, DEFB1, SORD, SSC5D, NAPRT, RCN1, TWSG1, PRSS27, PTGR1, SIRPB2, FLRT3, UPK1A, MRC1, PCDH1, ANXA6, HP, SPOCK1, NTRK2, EPS8L2, MFAP4, CFI, EPCAM, ENPP6, ADH5, SCRN1, SUSD2, LGALS7, ATP1B1, TOM1, ADGRB2, SLC15A2, RNF149, OLA1, ALPL, TXNL1, PGRMC1, AK1, SAMD9L, SOD1, PDCD6IP, CTSL, PSMA6, RPS3, CAPN7, SDC2, GBE1, SH3BGRL, C7, ECM1, KIAA0319L, SLITRK1, ADGRF5, HRC, CFP, KLK8, CPE, MYH14, HK3, SLCO4C1, YWHAZ, IGFBP4, PAXX, DLST, UROD, TRA2B, MYBPH, LRP1, VCL, SCN1B, PROS1, PPIB, RHOF, AMPH, PAPPA2, RAB5B, SPRR2B, EDNRB, LRP2, BDH2, CA4, HAVCR2, A2M, NENF, MMP9, S100A12, ALDH1B1, CMBL, NGFR, MZB1, DSC2, FAM234A, IQGAP1, RPL12, DKK3, PSAT1, CEACAM5, PSME1, PABPC1, TFRC, NELL1, CRISP1, CNTFR, LPA, ABRACL, PGM1, MNDA, BANF1, RBP1, KLK3, PLAA, CAPZA2, BST1, ATP6V1A, PDCD6, RPLP1, EFNA2, ELANE, ALDH2, SCARB2, STOM, THBS4, GC, HSP90AB1, DNER, ECHS1, MANF, VPS37D, F7, HSPA13, CD7, GAL3ST1, VTN, ATP6V1H, AQP1, OPCML, TTR, THAP4, DCD, FBLN5, DLL1, SERPINB1, SUSD5, PSMA2, BHMT, ENDOU, CPNE8, CLEC7A, BID, ATP6AP1, GLTP, THBD, ERBB2, CTSZ, PTGDS, FABP1, ANO6, NCCRP1, CTH, CFB, PAICS, EPHA7, PCDH12, C4BPB, CREG1, SLC28A1, MAN1A1, GPRC5A, CD59, CA1, CD200R1, HTRA1, SERPINB7, TUBA1C, SMPDL3A, FLG, LTBP2, EDDM3B, YWHAE, S100A4, THBS2, CEACAM1, IGF1, MYO1C, CCT8, YWHAB, CHIT1, GINM1, COCH, HBEGF, HIBADH, CASP14, MEGF9, COL18A1, TUFT1, SERPINB2, LSAMP, SPARC, PSMC4, AOC1, TMEM106B, CDC5L, VIPR1, MAP3K19, SERPINB4, PLOD1, CST2, PREP, PXDN, CIP2A, ACY1, SERPINA10, CA2, TXNDC5, CDH23, DSG4, HSPA8, CDH5, CRISP2, LAMB2, TIMP1, SELENOF, ERBB4, PLOD3, QDPR, ASGR1, PSMB3, AZU1, FLOT2, TREH, EZR, NRP2, APOD, CLEC5A, GMFB, EPHX2, GASK1B, CHMP4A, PKP1, CDH19, IL17RC, COL11A2, TPMT, SCUBE1, FDPS, NTNG1, OGN, SPAG9, NT5E, PCMT1, CELA3A, EHD4, NRXN3, RNASE1, HLA-C, ASAH1, PCBP1, F11R, GALNT2, SIGLEC1, ITGAM, IL1RN, ACAT2, SRSF3, SIAE, DHRS11, MAN2B2, LYPLA1, SELENBP1, ATIC, PTGFRN, SMR3B, KRT19, PHGDH, SUMF1, CCN2, LY6H, MMP15, GOT1, SCP2, CPXM2, ANXA5, ENPEP, CLMP, CCT7, PVR, DDC, CLUL1, SNRNP200, GPR180, EGFR, OSCAR, ALCAM, BPNT2, RGMA, UGDH, MTHFD1, RHOA, NPC2, CA12, PDZK1IP1, DSG2, PGK1, TPM4, VSIG4, POFUT4, HEG1, BKGD, LY75, BCAM, ARPC3, EHD1, ADAMTSL2, PTPRC, TUBA4A, CCT6A, OLFM4, TARDBP, ATP6V1B1, VDAC1, BTNL9, TGM2, UMOD, CDH4, GPD1, AGRN, SERPINB3, CHGA, GPC3, B3GNT3, DLK2, PLXND1, MMP17, ISLR, APPL1, ACTN1, ASRGL1, CLEC9A, TGFBR2, ANGPTL2, GLRX, MAN2A2, DNPH1, HSPA2, WFDC2, MAP4, THBS3, FBN1, FBP2, TKFC, ERVMER34-1, ATP1B3, SERPINA5, TXNDC16, TMEM25, TPST2, CDON, SLAMF1, UEVLD, TINAGL1, FAT2, NUTF2, RPL15, AKR1C3, P2RX4, AGRP, MDGA1, FUCA1, MALRD1, L1TD1, ADAMTS2, LGI2, HEPACAM2, TGM1, TINAG, LAMA5, COMP, KRT18, REEP6, F9, SAA4, EPCIP, APEX1, IL7R, C1orf56, RNASE3, PI3, TPT1, IL1R2, GCSH, ACE2, APOC2, ACP3, SNAP23, IL36G, FAT4, APOA2, CDH17, RNF167, TNFRSF10C, ABI3BP, CSTA, HAL, SPARCL1, NECTIN3, CAPS, RTN4RL1, PRSS23, DPP7, KRT78, SPPL2A, FBN2, HMGA1, KLK10, MGAT5, TMPRSS11E, SERPINA3, OLFM1, PSMB2, CD300LG, DSTN, CD177, TGFBR3, ROBO4, KL, LOX, PCDH8, PLXNA2, EFNA1, TRIP10, LGALS1, SMPD3, CAPZA1, CAPZB, SPRR2E, C6, ARPC1B, GRIP1, SEPTIN2, TSPAN1, APOB, LAYN, NIT1, LAMB1, RAD23B, MILR1, SCNN1G, ICOSLG, HPN, GDPD3, CHMP2A, ST3GAL6, COL9A2, TIMP2, CSPG4, PRKAR2A, SULF2, C16orf89, CBR1, LAG3, CLIC6, PPT1, LCAT, CILP2, RAB27A, NUCB1, GGH, CP, CD83, RAB1A, IGFBP7, CLTB, LUM, RNASE7, PCDH19, KIRREL1, CHST3, GPLD1, CFHR1, PLXNB1, CD1D, POMGNT1, IST1, TRPV5, FGFR1, CRYM, CTSS, RNF13, KRT1, FZD9, PRNP, ADH6, VCP, GUSB, SNCA, GPRC5B, NHLRC3, CACNA2D1, FNTA, TNR, DBH, WDR1, SEMG1, CDH3, ROBO1, SEMA4B, MOCS2, RAB21, BPI, L1CAM, TNFRSF14, TPM1, PLEKHB1, LYPD2, COPB2, SEZ6L2, PGC, A2ML1, RTN4R, DPT, PTK7, FCGR2A, NBL1, ACVR1B, CELSR2, RAB4A, CDA, CRYAB, RAB3D, PTGR2, AKR7A3, PCDH7, FBLN7, CDH6, GGACT, THBS1, SLC23A1, PTPRB, S100A16, APOE, ENPP4, GNG12, REG1A, GIPC2, RAB27B, CHST10, SLC12A3, PRG2, C1orf159, DDI2, CTSB, IGSF21, GCNT2, DDAH2, GSTM2, SLC8A2, LRRC38, CENPE, CDH11, RAB4B, NRXN1, GNS, CPVL, NPEPPS, CRIM1, TCTN3, NHERF2, MMP8, ITGB1, ASPA, TXNDC17, CTNNA1, MGAT1, BHMT2, MYL6, GSTO1, PLAUR, CASP7, PROCR, CHGB, FCER1A, C1S, ITGAV, VDAC2, KHK, CREB3L3, TCN2, ESAM, PCOLCE2, ARSF, ENOPH1, CDH15, ADAM10, MVB12A, LHB, CST1, CCT5, TMED1, ASGR2, TYRP1, CTSC, KLKB1, TXNRD1, GLMP, SDC1, BMPR2, NHERF1, ITGA5, CALCA, AQP2, ALDOC, RCN3, TMED7, PADI1, CSPG5, SYT3, FSTL3, NPM1, SIRPA, FBP1, MFAP5, PM20D1, HGFAC, AOX1, MXRA8, VAMP2, APCS, PEBP1, CDCP1, LTBP1, BBOX1, SFTPD, ALDOA, NRP1, CGREF1, TUBB3, EIF6, IGFBP6, S100A2, VPS25, ARHGEF10L, SLC12A2, RAN, TTC38, RAB10, SHISA2, CTRC, OIT3, SGSH, PSMB8, COL4A2, CLEC11A, GOLM1, PGLYRP1, PSMA1, MMRN2, CD209, GAS6, EPHA4, IL2RA, PRADC1, OTUB1, MEGF8, AJAP1, SCGB3A1, CD46, TGM3, NUDT5, SYPL1, PLXNB2, PLTP, POSTN, DDR2, MDH2, HAVCR1, VAT1, FUCA2, H4C1, HABP2, PRDX5, UPK3A, SORT1, EFCAB14, NTM, PNPO, IDH1, ENPP2, PDGFRA, PGAM1, GRN, ABAT, GALNT6, ERP29, PRDX4, CDH22, GSTZ1, KITLG, IGFLR1, PTGES3, RENBP, HPRT1, SLC2A13, DHRS2, CTSH, FCGBP, FCGR3A, SLURP1, MYDGF, GLYATL1, TNXB, PCDHA11, MAJIN, VNN1, GAS1, APP, HEBP1, HSPE1, STX7, AMN, ATRN, SFN, DHX9, ITIH4, SMPDL3B, VTA1, GLIPR2, SDC4, MNMIP1, GPRC5C, IGFBP2, TUBA1B, GP2, HNMT, EIF4H, HYOU1, PLSCR1, KYNU, PPP1R7, GDA, IL18, FZD1, AKR1B1, VSTM2A, BCAN, UBE2L3, ITIH2, DCHS1, RHCG, LRP3, PCDHB3, ADM, AMIGO2, ICAM2, GMFG, MUC13, HEXB, VPS36, DNASE1L1, SPTBN1, DSG1, CDH2, CSF1, MTPN, TTYH3, ERH, TMPRSS11D, SMPD1, LAMP2, LIFR, C1QTNF5, CD320, CDHR2, MYLK, RGN, KCTD12, HSP90B1, C6orf132, ECH1, COMT, SERPING1, FZD8, PFN1, FLT3, JUP, LAMA3, BLVRB, TFF2, CDHR5, PEBP4, YWHAG, TYMP, AKR1A1, APOF, ADAMTSL4, STXBP2, MUC16, NRCAM, GP1BA, CEACAM8, HNRNPAB, BSG, PTPRM, EPHB6, ICAM3, KRT6B, LILRA2, SBSN, PSAP, PECAM1, ACMSD, MANSC1, KREMEN1, GRHPR, TMPRSS11B, PROM2, FCGR3B, ZG16B, THY1, AGMAT, SQSTM1, ACP2, ITGB3, CAPN2, MME, TPM2, CHMP2B, PDCD5, RPSA, PTPRK, B4GAT1, CD9, TMEM256, KLK7, IFNAR1, ABCC2, NOTCH1, CUTA, ELFN1, GAA, RFNG, TMEM192, FAH, GLA, MRGPRF, SEMA6D, LAMA4, CPAMD8, B3GNT2, SLC25A3, FURIN, TMEFF2, ACTN4, ADGRG1, TPI1, GGCT, QSOX1, ADAMTS1, ADAM8, EML4, CCN4, SUMF2, PDXK, GDF15, CAPN1, PLA2G15, PDCD1LG2, AHCTF1, COL5A3, CFHR2, VTCN1, SCARA5, KLK11, PIGR, CA14, STXBP5, MPZL2, PAM, SPRR2A, LDHA, NAXE, ANPEP, CHMP6, NFASC, ALDH9A1, INAFM2, SEPHS2, RPL30, FSHB, ADGRL2, KLRD1, KDR, CDC42, PGP, BAIAP2, B3GNT8, DCN, ATP6V0D1, ERO1A, ACTR2, PLG, CHMP5, AKR7L, CCDC97, MAN2A1, C4B, SERPINA7, PLXDC2, ALDH7A1, MEP1A, OVGP1, ISOC1, GNAI3, CADM1, PTPRO, RPLP2, LILRA5, MASP2, STX3, CD200, SRGN, HTRA3, PROC, FLNC, SERPINA1, C1R, UBE2V1, SFRP1, CTSA, HLA-DRA, PKLR, AXL, COL15A1, INTS3, GALM, CPPED1, BAMBI, ADGRB3, SERPINC1, F11, SPRR1B, PACSIN2, HYI, CCT4, ABHD14A, FGFR4, VMO1, SERPINF2, CD300C, MADCAM1, CSTB, ECI1, TFF3, HSPG2, LAMP3, SUSD1, CAP1, UPB1, GCHFR, ANXA3, TMIGD2, IGDCC4, PLAT, VPS37B, EIF2S1, SHISA7, IMPA2, MIEN1, OMD, CD248, CHI3L1, GNAS, LAMTOR5, CNP, EPB41L2, TAF10, CMPK1, ATF6B, PRTN3, MUC5B, KLK12, DBI, SPINT1, LHPP, CDH16, PLXNA4, SPRR3, KLRK1, MMP10, YBX3, CFL1, LILRB1, PKD1, COL5A2, GALNT18, KYAT1, PCDHB13, DPP4, KRT77, DMP1, ATP6V1E1, MIF, RNPEP, AIFM1, ENPP3, PZP, FRAS1, TF, FGA, PRSS3, REXO2, SEMA5A, HSPD1, SLC2A8, IDUA, CD160, NOTCH3, H1-5, PGLS, GLUL, CLCA4, VWA7, BTD, QPCT, ALDH1L1, AZGP1, CTSF, CD55, NQO2, PI15, NPC1L1, PSMB6, KNG1, FXYD2, LYVE1, MPO, LYN, XYLT2, XRCC5, SCRN2, MEGF6, CD68, SIL1, LGALS3, KRT16, ADGRL3, NACA, NPTN, HGD, ZFPL1, EPS8, ADGRG2, GSTM3, GSS, GLG1, GNAI2, MERTK, COL4A5, C8B, GNPNAT1, PSMD7, GNB1, DPP3, ITFG1, GP5, PGM3, KRT14, PYGL, DECR1, DNASE2, CRTAC1, SPRR2D, CHODL, LAIR1, UPK2, MUC5AC, KRT17, GPI, APEH, COL14A1, ATP6V1D, CPZ, TNFRSF1B, PADI4, ST14, SCUBE2, IGLON5, MAP3K3, RBP5, CD163, ITM2C, KRT8, IL13RA1, TMEM59, PSMB1, UNC5C, CAT, RAB8B, ITLN1, FUS, SLC2A5, UFD1, MATN3, GSN, CAND1, PGAP6, BPNT1, CNTN3, IL18BP, ACAT1, PVRIG, CSF1R, CADM4, HBA1, CALML3, BST2, C1RL, B4GALT5, ARSB, PTPRG, FCRL1, PPM1L, UBA1, ROR2, OGFOD3, S100A6, DLK1, DPYS, CFHR4, CADM3, RPIA, SRSF7, SCARF2, APLP1, NDRG2, SERPINB5, FAM3B, NAGK, CAPNS1, LTBP4, S100P, TNFRSF1A, PTPA, TICRR, PPA1, OAF, SLITRK5, SPRING1, SECTM1, FKBP1A, XPNPEP1, GPC6, PARK7, CTTN, CTBS, TBCA, LMNA, CRB2, TGFBI, PODXL2, EPDR1, ATP5F1B, PRG4, GPX3, GSR, IGSF3, PTPRF, NTRK1, PIP, FSTL1, HRG, CTSV, SRPX2, DCBLD2, LILRA6, IFT25, PCDHA6, ITIH1, CD38, CEL, MAGED2, FAM171A1, SEMA4A, KRT7, PSMA4, CXCL12, EDA2R, TNFRSF11A, SERPINF1, SNX33, ALPI, NPR3, SAA1, PRDX3, ACP1, AMY2B, TNFRSF19, IDS, SDF4, PCDH17, FMN2, NARS1, CRNN, TXN, KLK2, HS6ST2, ASS1, LTBP3, TP53I3, C1orf116, COL9A1, IL10RB, LAMA2, AFM, CST4, HLA-A, PLB1, TMSB4X, ART3, GATM, GPX4, EPHA1, CRYL1, PRDX2, NT5C, IL1R1, ERAP1, PTPRS, FLRT2, PKM, HNRNPA1, RPL18A, DCBLD1, PPIA, PRDX6, PTGER3, HPD, VLDLR, CRYZ, ENDOD1, CALML5, APLP2, ENTPD6, DDAH1, PLBD2, COLEC12, S100A14, WASL, CALCB, FGFBP2, PSPH, PNPLA6, TIE1, GSTM1, ME1, NCAN, APOA4, EMILIN1, ATP5F1A, TMSB10, F10, NEDD8, FRZB, NCR3LG1, TPM3, COL5A1, ITIH5, VIM, IAH1, VSIR, MIA2, MFGE8, ITIH3, CXCL8, GPNMB, CCDC68, MSN, EML2, IGF2R, ISM2, TFF1, SPN, TRIM17, EPHA2, PSMB5, LDLR, PCDHGC5, CNTN4, CNTNAP2, JAML, PLA1A, CPA4, SVEP1, CCN1, BROX, RIDA, HPGD, PRKCSH, CD81, RNF130, CLU, NCAM1, RPL7, CD300A, MUC1, CST6, TPP1, COTL1, CCS, FGFR3, JAM3, ALDH1A1, FGL2, FSTL4, CFH, CD40, DSG3, PDIA6, IFNAR2, CRK, FOLR1, LY6D, PCYOX1, ADAM9, LGMN, MLEC, TEX101, IL2RB, PEF1, LRG1, SLC12A1, KLK13, RO60, ARHGDIB, PAH, COL11A1, TRIM28, DMKN, FTCD, C9, ADIRF, FLNB, EFEMP2, SDSL, LGALS3BP, KIF12, CD33, GNB2, SPTAN1, NOTCH4, SCEL, S100A11, ARPC4, PRR4, GLB1, SELL, IL6R, AKR1B10, FCAMR, CLEC10A, PAEP, KMT2C, ADIPOQ, SCN3B, SPINT2, FHIT, DDR1, S100A8, MIOX, CPM, VCAN, VSIG2, GDI2, CD300E, LRP11, FGFR2, CPQ, RNH1, ADGRV1, ADAM33, PTPRD, CD300LF, MAPK1IP1L, IMPA1, CALU, YWHAQ, LEPR, GK2, CSF3R, LRRC25, ACAA2, CADM2, FRK, SAT2, GHR, NDRG1, PSMA3, NAGA, NAPSA, KRT9, TLR2, FABP3, CRISPLD2, IGFBP1, ADGRA2, TXNDC15, CDC37, PLAU, CD226, TNFRSF8, CD163L1, CDH1, MYRF, CHMP3, PCBD1, COL6A3, GBA1, ANGPTL6, SDCBP, SNCG, HEXA, AGER, SLC39A4, PDGFD, RAB14, MATN4, HNRNPA2B1, LAIR2, NAGLU, CRISPLD1, MARCKS, STT3A, RAD23A, ACADM, FABP5, MASP1, ICAM5, LXN, TNFRSF12A, AKR7A2, PON1, MYH9, LDLRAD3, SMO, GET3, MAMDC2, RANBP1, MPZL1, MAN1B1, DLAT, PLEC, GPD1L, PLIN3, STC1, EPB41L3, SLC44A2, FKBP11, CPN1, LCN1, NAALAD2, CHRDL2, ADAM22, MLN, SLC4A4, PRND, COL1A1, SLC38A10, MUC4, RELT, CCDC126, SERPINA6, KRT13, SCIN, MVP, NEO1, KRT6A, APOC1, PI16, KAZALD1, NPHS1, ANXA4, LYPD1, SPP1, CDH20, PDGFC, HPR, PPL, CPXM1, HEBP2, TWF1, B3GALNT1, OLR1, APOA1, IGFBP3, RARRES2, LBP, GM2A, PGD, RTN4RL2, NIT2
